Paper: PMC12573246
Source: Rummagene, which extracts columns of genes from supplementary tables. Genes are given as human symbols even where the study used another organism, and not in the table's order.

Column: oyaf327.nxml-Table_2-Multimodal_features_n_31
Genes (17): C3, CD2, CD27, CD37, CD53, CD8A, CSF2RA, IFI27, IFNAR1, IKZF1, IRF2, IRF5, IRF8, IRF9, LGMN, TAP1, TNFSF13B
